Paper: PMC7190674 (part 3 of 3)
Gene lists read by software from the paper's tables and supplementary files (Rummagene). Names were converted to human gene symbols, whatever the organism studied; row order is not kept.

Column: 41467_2020_15815_MOESM3_ESM.xlsx-Tab1-Unnamed_1
Caption: encoding the spliceosome core subunits and SRPs, broadly, as splicing-regulatory genes (SRGs) (Supplementary Data **1**)  Supplementary Data 1
Genes (253): A1CF, ANKHD1, AQR, BCAS2, BUD13, BUD31, C9orf78, CACTIN, CCAR1, CCDC12, CD2BP2, CDC40, CDC5L, CDK10, CELF1, CELF2, CELF3, CELF4, CELF5, CELF6, CHERP, CLNS1A, CNOT4, CPEB2, CPEB4, CRNKL1, CTNNBL1, CWC15, CWC22, CWC25, CWC27, DAZAP1, DDX23, DDX41, DDX46, DHX15, DHX16, DHX35, DHX8, EFTUD2, EIF4A3, ELAVL1, ELAVL2, ELAVL3, ELAVL4, ENOX1, ESRP1, ESRP2, ESS2, FAM32A, FAM50A, FMR1, FRA10AC1, FUS, FXR1, FXR2, G3BP2, GPATCH1, GPKOW, HNRNPA0, HNRNPA1, HNRNPA1L2, HNRNPA2B1, HNRNPA3, HNRNPAB, HNRNPC, HNRNPCL1, HNRNPD, HNRNPDL, HNRNPF, HNRNPH1, HNRNPH2, HNRNPH3, HNRNPK, HNRNPL, HNRNPLL, HNRNPM, HNRNPR, HNRNPU, HNRNPUL1, HNRNPUL2, HSPA8, HTATSF1, IGF2BP2, IGF2BP3, IK, ISY1, KHDRBS1, KHDRBS2, KHDRBS3, KHSRP, LENG1, LIN28A, LSM2, LSM3, LSM4, LSM5, LSM6, LSM7, MAGOH, MATR3, MBNL1, MBNL2, MBNL3, MFAP1, MSI1, NAA38, NOSIP, NOVA1, NOVA2, PABPC1, PABPC3, PABPC4, PABPC5, PABPN1, PCBP1, PCBP2, PCBP3, PHF5A, PLRG1, PPIE, PPIG, PPIH, PPIL1, PPIL2, PPIL3, PPIL4, PPRC1, PPWD1, PQBP1, PRCC, PRPF18, PRPF19, PRPF3, PRPF31, PRPF38A, PRPF4, PRPF40A, PRPF6, PRPF8, PTBP1, PTBP2, PTBP3, PUF60, PUM2, QKI, RALY, RBFOX1, RBFOX2, RBFOX3, RBM10, RBM17, RBM22, RBM24, RBM25, RBM28, RBM3, RBM38, RBM4, RBM41, RBM42, RBM45, RBM46, RBM5, RBM6, RBM8A, RBMS1, RBMS3, RBMX2, RNF113A, SAMD4A, SAP18, SART1, SART3, SDE2, SF1, SF3A1, SF3A2, SF3A3, SF3B1, SF3B2, SF3B3, SF3B4, SF3B5, SF3B6, SFPQ, SLU7, SMNDC1, SMU1, SNIP1, SNRNP200, SNRNP40, SNRNP70, SNRPA, SNRPA1, SNRPB, SNRPB2, SNRPC, SNRPD1, SNRPD2, SNRPD3, SNRPE, SNRPF, SNRPG, SNU13, SNW1, SRP54, SRRM1, SRRM2, SRRM4, SRSF1, SRSF10, SRSF11, SRSF12, SRSF2, SRSF3, SRSF4, SRSF5, SRSF6, SRSF7, SRSF8, SRSF9, STEEP1, SUGP1, SYF2, TARDBP, TFIP11, THRAP3, TIA1, TIAL1, TRA2A, TRA2B, TUT1, TXNL4A, U2AF1, U2AF2, U2SURP, USP39, WBP11, WBP4, WDR77, WDR83, XAB2, YBX1, YBX2, ZC3H10, ZC3H14, ZCRB1, ZMAT2, ZNF638, ZNF830, ZRANB2, ZRSR2

Column: 41467_2020_15815_MOESM3_ESM.xlsx-Tab2-Tab2_The_mutational_landscape_of_274_SRGs_in_PCa_development_and_progression
Caption: encoding the spliceosome core subunits and SRPs, broadly, as splicing-regulatory genes (SRGs) (Supplementary Data **1**)  Supplementary Data 1
Genes (27): AR, CCAR1, CDC40, CDH13, CDK10, ENOX1, ESRP1, FXR1, FXR2, HNRNPA1L2, HNRNPH3, KHDRBS3, MYC, PABPC1, PIK3CB, PPWD1, PTEN, PUF60, RB1, RBM10, SF3B3, SF3B4, SRSF12, TP53, WBP4, YBX2, ZRSR2

Column: 41467_2020_15815_MOESM3_ESM.xlsx-Tab3-Tab3_Detailed_information_of_the_SRG_mutational_landscape
Caption: encoding the spliceosome core subunits and SRPs, broadly, as splicing-regulatory genes (SRGs) (Supplementary Data **1**)  Supplementary Data 1
Genes (255): A1CF, ANKHD1, AQR, AR, BCAS2, BUD13, BUD31, C9orf78, CACTIN, CCAR1, CCDC12, CD2BP2, CDC40, CDC5L, CDK10, CELF1, CELF2, CELF3, CELF4, CELF5, CELF6, CHERP, CLNS1A, CNOT4, CPEB2, CPEB4, CRNKL1, CTNNBL1, CWC15, CWC22, CWC25, CWC27, DAZAP1, DDX23, DDX41, DDX46, DHX15, DHX16, DHX35, DHX8, EFTUD2, EIF4A3, ELAVL1, ELAVL2, ELAVL3, ELAVL4, ENOX1, ESRP1, ESRP2, FAM32A, FAM50A, FMR1, FRA10AC1, FUS, FXR1, FXR2, G3BP2, GPATCH1, GPKOW, HNRNPA0, HNRNPA1, HNRNPA1L2, HNRNPA1L3, HNRNPA2B1, HNRNPA3, HNRNPAB, HNRNPC, HNRNPCL1, HNRNPD, HNRNPDL, HNRNPF, HNRNPH1, HNRNPH2, HNRNPH3, HNRNPK, HNRNPL, HNRNPLL, HNRNPM, HNRNPR, HNRNPU, HNRNPUL1, HNRNPUL2, HSPA8, HTATSF1, IGF2BP2, IGF2BP3, IK, ISY1, KHDRBS1, KHDRBS2, KHDRBS3, KHSRP, LENG1, LIN28A, LSM2, LSM3, LSM4, LSM5, LSM6, LSM7, MAGOH, MATR3, MBNL1, MBNL2, MBNL3, MFAP1, MSI1, NAA38, NOSIP, NOVA1, NOVA2, PABPC1, PABPC3, PABPC4, PABPC5, PABPN1, PCBP1, PCBP2, PCBP3, PHF5A, PLRG1, PPIE, PPIG, PPIH, PPIL1, PPIL2, PPIL3, PPIL4, PPRC1, PPWD1, PQBP1, PRCC, PRPF18, PRPF19, PRPF3, PRPF31, PRPF38A, PRPF4, PRPF40A, PRPF6, PRPF8, PTBP1, PTBP2, PTBP3, PTEN, PUF60, PUM2, QKI, RALY, RBFOX1, RBFOX2, RBFOX3, RBM10, RBM17, RBM22, RBM24, RBM25, RBM28, RBM3, RBM38, RBM4, RBM41, RBM42, RBM45, RBM46, RBM5, RBM6, RBM8A, RBMS1, RBMS3, RBMX2, RNF113A, SAMD4A, SAP18, SART1, SART3, SDE2, SF1, SF3A1, SF3A2, SF3A3, SF3B1, SF3B2, SF3B3, SF3B4, SF3B5, SF3B6, SFPQ, SLU7, SMNDC1, SMU1, SNIP1, SNRNP200, SNRNP40, SNRNP70, SNRPA, SNRPA1, SNRPB, SNRPB2, SNRPC, SNRPD1, SNRPD2, SNRPD3, SNRPE, SNRPF, SNRPG, SNU13, SNW1, SRP54, SRRM1, SRRM2, SRRM4, SRSF1, SRSF10, SRSF11, SRSF12, SRSF2, SRSF3, SRSF4, SRSF5, SRSF6, SRSF7, SRSF8, SRSF9, STEEP1, SUGP1, SYF2, TARDBP, TFIP11, THRAP3, TIA1, TIAL1, TRA2A, TRA2B, TUT1, TXNL4A, U2AF1, U2AF2, U2SURP, USP39, WBP11, WBP4, WDR77, WDR83, XAB2, YBX1, YBX2, ZC3H10, ZC3H14, ZCRB1, ZMAT2, ZNF638, ZNF830, ZRANB2, ZRSR2

Column: 41467_2020_15815_MOESM6_ESM.xlsx-Tab1-Tab1_List_of_up-_and_down-regulated_SRGs_used_for_heatmap
Caption: gain of mRNA expression, respectively (Supplementary Fig. 11). Oncomine Concept analysis revealed 72 and 7**4**  Supplementary Data 4
Genes (127): A1CF, ANKHD1, BUD31, CACTIN, CDC5L, CDK10, CELF3, CELF4, CELF5, CHERP, CNOT4, CPEB4, CRNKL1, CWC25, DDX23, DHX15, DHX16, EFTUD2, ELAVL2, ELAVL3, ELAVL4, ENOX1, ESRP1, ESRP2, FAM50A, FXR2, GPATCH1, HNRNPAB, HNRNPDL, HNRNPF, HNRNPH1, HNRNPLL, HNRNPM, HNRNPR, HNRNPU, HNRNPUL1, IGF2BP2, IGF2BP3, KHDRBS2, KHDRBS3, KHSRP, LENG1, LIN28A, LSM2, LSM4, LSM5, LSM7, MATR3, MBNL1, MBNL2, MBNL3, MSI1, NOVA1, NOVA2, PABPC1, PABPC3, PABPC4, PCBP2, PCBP3, PPIE, PPIH, PPIL2, PPWD1, PRCC, PRPF19, PRPF3, PRPF4, PRPF8, PTBP1, PTBP2, PTBP3, PUF60, QKI, RBFOX1, RBM10, RBM28, RBM38, RBM41, RBM45, RBM5, RBMS3, RBMX2, SAMD4A, SART1, SART3, SDE2, SF1, SF3A1, SF3A2, SF3B3, SF3B6, SFPQ, SNIP1, SNRNP200, SNRNP70, SNRPA, SNRPD2, SNRPD3, SNRPE, SNRPF, SRRM2, SRRM4, SRSF1, SRSF10, SRSF11, SRSF2, SRSF4, SRSF6, SRSF7, SRSF8, SRSF9, STEEP1, SUGP1, THRAP3, TIA1, TRA2B, TXNL4A, U2AF1, U2AF2, U2SURP, WDR77, WDR83, XAB2, YBX2, ZC3H14, ZRANB2, ZRSR2

Column: 41467_2020_15815_MOESM6_ESM.xlsx-Tab1-Unnamed_2
Caption: gain of mRNA expression, respectively (Supplementary Fig. 11). Oncomine Concept analysis revealed 72 and 7**4**  Supplementary Data 4
Genes (98): AQR, BCAS2, BUD13, BUD31, CD2BP2, CELF2, CELF3, CNOT4, CPEB2, CPEB4, CTNNBL1, CWC27, DDX46, DHX35, ELAVL2, ELAVL3, ENOX1, ESRP1, ESRP2, FAM32A, G3BP2, HNRNPA1, HNRNPA1L2, HNRNPA1L3, HNRNPA3, HNRNPC, HNRNPDL, HNRNPF, HNRNPH2, HNRNPH3, HNRNPK, HNRNPL, HNRNPUL2, HSPA8, IGF2BP2, ISY1, KHDRBS1, LIN28A, LSM2, LSM5, MATR3, MBNL1, MBNL2, MBNL3, MFAP1, MSI1, NAA38, NOSIP, NOVA1, PABPC3, PABPC5, PLRG1, PPIE, PQBP1, PRPF31, PTBP2, QKI, RBFOX1, RBFOX2, RBFOX3, RBM24, RBM3, RBM38, RBM45, RBMS1, RBMS3, SAMD4A, SAP18, SART1, SF1, SF3B3, SF3B5, SLU7, SMU1, SNRNP70, SNRPD1, SNRPD3, SNRPE, SNRPG, SNU13, SNW1, SRP54, SRRM1, SRRM4, SRSF11, SRSF3, SRSF4, SRSF6, SRSF7, SRSF8, TARDBP, THRAP3, TIA1, WBP4, WDR77, YBX2, ZC3H10, ZCRB1

Column: 41467_2020_15815_MOESM6_ESM.xlsx-Tab2-Unnamed_1
Caption: gain of mRNA expression, respectively (Supplementary Fig. 11). Oncomine Concept analysis revealed 72 and 7**4**  Supplementary Data 4
Genes (71): ANKHD1, BUD13, CD2BP2, CDC5L, CDK10, CELF2, CNOT4, CRNKL1, CTNNBL1, CWC27, DHX15, DHX35, ELAVL2, ENOX1, ESRP1, ESRP2, HNRNPA3, HNRNPAB, HNRNPDL, HNRNPH3, HNRNPLL, HNRNPR, HNRNPUL2, ISY1, KHDRBS1, KHDRBS3, LSM2, LSM4, LSM7, MBNL1, MBNL2, MFAP1, MSI1, NAA38, PABPC3, PPIL2, PQBP1, PRPF4, PTBP1, PTBP3, QKI, RBFOX1, RBFOX2, RBFOX3, RBM24, RBM38, RBM45, RBMS3, SART1, SDE2, SF1, SF3B3, SF3B6, SFPQ, SNRPD3, SNRPE, SRRM1, SRRM2, SRSF1, SRSF11, SRSF3, SRSF4, SRSF7, SRSF8, SRSF9, SUGP1, TIA1, TXNL4A, WBP4, ZC3H10, ZC3H14

Column: 41467_2020_15815_MOESM6_ESM.xlsx-Tab2-Unnamed_5
Caption: gain of mRNA expression, respectively (Supplementary Fig. 11). Oncomine Concept analysis revealed 72 and 7**4**  Supplementary Data 4
Genes (71): ANKHD1, AQR, BUD13, BUD31, CACTIN, CELF2, CELF5, CPEB2, DDX46, DHX16, ENOX1, ESRP2, FAM50A, GPATCH1, HNRNPA1L2, HNRNPAB, HNRNPF, HNRNPH2, HNRNPK, HNRNPU, HNRNPUL1, IGF2BP3, KHDRBS3, LSM2, LSM5, MATR3, MBNL2, NOSIP, NOVA1, PABPC5, PCBP2, PLRG1, PPIE, PPIH, PPIL2, PRPF19, PRPF31, PTBP1, PTBP2, PUF60, RBFOX1, RBFOX2, RBFOX3, RBM10, RBM28, RBM3, RBM41, RBMS1, RBMS3, SF1, SF3B6, SFPQ, SLU7, SNRNP70, SNRPA, SNRPD2, SNRPE, SNU13, SNW1, SRSF11, SRSF3, SRSF7, SRSF8, THRAP3, TIA1, TRA2B, U2SURP, WBP4, WDR83, ZRANB2, ZRSR2

Column: 41467_2020_15815_MOESM6_ESM.xlsx-Tab3-Tab3_RNA-seq_results_of_SRGs_cutoff_FC_1_5_and_FDR_0_1
Caption: gain of mRNA expression, respectively (Supplementary Fig. 11). Oncomine Concept analysis revealed 72 and 7**4**  Supplementary Data 4
Genes (125): A1CF, ANKHD1, BCAS2, CD2BP2, CELF2, CELF3, CELF4, CELF5, CHERP, CNOT4, CPEB4, CTNNBL1, CWC25, DDX23, DHX16, EFTUD2, ELAVL2, ELAVL3, ELAVL4, ENOX1, ESRP1, ESRP2, FAM32A, FXR2, G3BP2, HNRNPA1, HNRNPA1L2, HNRNPA1L3, HNRNPA3, HNRNPAB, HNRNPC, HNRNPF, HNRNPH1, HNRNPH2, HNRNPK, HNRNPL, HNRNPM, HNRNPUL1, HNRNPUL2, HSPA8, IGF2BP2, IGF2BP3, KHDRBS2, KHDRBS3, KHSRP, LENG1, LIN28A, LSM4, LSM5, LSM7, MATR3, MBNL1, MBNL2, MBNL3, MSI1, NOVA1, NOVA2, PABPC1, PABPC3, PABPC4, PABPC5, PCBP3, PPIE, PPIH, PPWD1, PRCC, PRPF3, PRPF8, PTBP1, PTBP2, PTBP3, QKI, RBFOX1, RBFOX3, RBM10, RBM28, RBM38, RBM45, RBM5, RBMS1, RBMS3, RBMX2, SAMD4A, SAP18, SART1, SART3, SF1, SF3A1, SF3A2, SF3B3, SF3B5, SFPQ, SMU1, SNIP1, SNRNP200, SNRNP70, SNRPA, SNRPD1, SNRPD3, SNRPE, SNRPF, SNRPG, SNU13, SRP54, SRRM2, SRRM4, SRSF10, SRSF2, SRSF4, SRSF6, SRSF8, STEEP1, SUGP1, TARDBP, TIA1, TRA2B, U2AF1, U2AF2, U2SURP, WBP4, WDR77, WDR83, XAB2, YBX2, ZCRB1

Column: 41467_2020_15815_MOESM13_ESM.xlsx-Source_Data_All_Figures_Combine-Unnamed_1
Genes (200): A2ML1, ACACB, ACP3, ACSL6, ACTN1, ADAM2, ADGRG1, ADH5, AGAP3, AKAP13, ALAS2, ALB, AMACR, ANK3, ANKRD30A, ANXA13, AP2B1, AQP2, AR, ARID1A, ARID1B, ASAH1, ASCL1, ATF3, ATP5F1B, ATP5F1D, ATP8A2, B3GNT6, BCOR, CACNA1A, CALCA, CALD1, CALM2, CBR1, CCNH, CD37, CDC42BPA, CDH1, CFL1, CGREF1, CIZ1, CLDN2, CLK1, CLN3, COL1A1, COL2A1, COL6A3, CRISP1, CRY2, CSNK1E, CWH43, CYP1B1, DDX25, DDX3X, DHCR24, DLK1, DLL3, DLX1, DST, DYNC1I2, DYTN, EDDM3A, EGFR, EIF2A, EIF4A2, ELP3, EMX2, EPPK1, FCN1, FERMT2, FGFR1, FGFRL1, FHL1, FOXA2, FOXB2, FOXI1, FOXN4, GCNT3, GK5, GRP, GRXCR1, HBA1, HBA2, HBB, HBD, HIP1, HOXB6, HOXB8, HOXC12, HYOU1, ILF3, KCNK16, KDM2A, KLK2, KRT1, KRT24, KRT5, KTN1, LASP1, LCN15, LPP, LRTOMT, LTF, MAFF, MAGEA9, MAN2C1, MARCHF11, MCF2, MFSD2A, MTA1, MTMR3, MUC12, MYBPC1, MYH11, MYLK, MYO6, NAV2, NFE2, NFIC, NIN, NKX2-3, NPTX1, NR0B1, NR0B2, NR4A1, NRXN1, NSG2, NUP214, NUP93, PABPC1L2B, PADI4, PAEP, PATE1, PATE3, PATE4, PAX1, PDIA2, PDLIM5, PIP, PKD1L2, PNMT, POLE, POMC, POU3F3, PRPF8, PTBP1, PTPN14, PTPRU, RAP1GAP2, RAPH1, RBM47, RCN1, RGS10, RIF1, RP1, RPL14, RPL8, S100A12, S100A8, S100A9, SAT1, SELENOW, SEMG1, SEMG2, SERHL2, SERPINA5, SERTM2, SH3PXD2A, SHISA5, SLC13A2, SLC25A30, SLC25A37, SLC26A9, SLC35D3, SLC36A1, SLC45A2, SLC4A1, SLCO1A2, SPINK13, SPINK2, SPON2, ST18, TAGLN3, TAOK1, TASOR, TDRD1, TFF3, THOC3, TMEM101, TMEM114, TMEM129, TRIM25, TRIP12, TRPM8, UGT2B4, UPP1, VPS13C, ZIC2, ZIC5, ZNF275

Column: 41467_2020_15815_MOESM13_ESM.xlsx-Supplementary_Figure_3-Unnamed_1
Genes (199): A2ML1, ACACB, ACP3, ACSL6, ACTN1, ADAM2, ADGRG1, ADH5, AGAP3, AKAP13, ALAS2, ALB, AMACR, ANK3, ANKRD30A, ANXA13, AP2B1, AQP2, AR, ARID1A, ARID1B, ASAH1, ASCL1, ATF3, ATP5F1B, ATP5F1D, ATP8A2, B3GNT6, BCOR, CACNA1A, CALCA, CALD1, CALM2, CBR1, CCNH, CD37, CDC42BPA, CDH1, CFL1, CGREF1, CIZ1, CLDN2, CLK1, CLN3, COL1A1, COL2A1, COL6A3, CRISP1, CRY2, CSNK1E, CWH43, CYP1B1, DDX25, DDX3X, DHCR24, DLK1, DLL3, DLX1, DST, DYNC1I2, DYTN, EDDM3A, EGFR, EIF2A, EIF4A2, ELP3, EMX2, EPPK1, FCN1, FERMT2, FGFR1, FGFRL1, FHL1, FOXA2, FOXB2, FOXI1, FOXN4, GCNT3, GK5, GRP, GRXCR1, HBA1, HBA2, HBB, HBD, HIP1, HOXB6, HOXB8, HOXC12, HYOU1, ILF3, KCNK16, KDM2A, KLK2, KRT1, KRT24, KRT5, KTN1, LASP1, LCN15, LPP, LRTOMT, LTF, MAFF, MAGEA9, MAN2C1, MARCHF11, MCF2, MFSD2A, MTA1, MTMR3, MUC12, MYBPC1, MYH11, MYLK, MYO6, NAV2, NFE2, NFIC, NIN, NKX2-3, NPTX1, NR0B1, NR0B2, NR4A1, NRXN1, NSG2, NUP214, NUP93, PABPC1L2B, PADI4, PAEP, PATE1, PATE3, PATE4, PAX1, PDIA2, PDLIM5, PIP, PKD1L2, PNMT, POLE, POMC, POU3F3, PRPF8, PTBP1, PTPN14, PTPRU, RAP1GAP2, RAPH1, RBM47, RCN1, RGS10, RIF1, RP1, RPL14, RPL8, S100A12, S100A8, S100A9, SAT1, SELENOW, SEMG1, SEMG2, SERHL2, SERPINA5, SERTM2, SH3PXD2A, SHISA5, SLC13A2, SLC25A30, SLC25A37, SLC26A9, SLC35D3, SLC36A1, SLC45A2, SLC4A1, SLCO1A2, SPINK13, SPINK2, SPON2, ST18, TAGLN3, TAOK1, TASOR, TDRD1, TFF3, THOC3, TMEM101, TMEM114, TMEM129, TRIM25, TRIP12, TRPM8, UGT2B4, VPS13C, ZIC2, ZIC5, ZNF275
